Paper: PMC6497791
Source: Rummagene, which extracts columns of genes from supplementary tables. Genes are given as human symbols even where the study used another organism, and not in the table's order.

Column: fncel-13-00163.nxml--Gene_ID
Caption: to vehicle was used to determine which proteins were increased (Table 1) or decreased (**Table 2**)  Proteins demonstrating decreased association with γ2-GABAARs after DZP in vivo by mass spectrometryRPL18AGNB1ELAVL3WDR7RPL10ARbmxl1Hnrnpa1Hnrnpa3TUBB6PSMC6CAMK2AEPB41L1CNPAP1B1TUBA1APKMRPL27ILF3ELAVL2CCDC177CDK5RPL10UQCRQ
Genes (20): WDR7, ELAVL3, PSMC6, RPL10A, AP1B1, TUBB6, CNP, CDK5, CAMK2A, TUBA1A, ELAVL2, GNB1, ILF3, RPL10, CCDC177, EPB41L1, RPL18A, UQCRQ, PKM, RPL27
